Paper: PMC6752307
Gene lists read by software from the paper's tables and supplementary files (Rummagene). Names were converted to human gene symbols, whatever the organism studied; row order is not kept.

Column: 41436_2018_138_MOESM2_ESM.xlsx-Table_1-Gene
Caption: Supplementary Table **1**  Supplementary Table 1
Genes (44): CENPF, KATNIP, ABCA2, MCIDAS, HCN2, COL27A1, TBXT, MTMR9, STX3, SCLT1, ATP8A2, APC, ARL6IP1, SLC9A1, PREPL, QRSL1, XRCC2, ACTL6B, PLOD3, RMP64, AGTPBP1, TXNRD2, ADAM22, FUT8, WIPI2, MAP3K20, DMXL2, TFG, THUMPD1, MYH11, TRAF3IP2, DGAT1, MYO9A, WDR81, LENG8, CDK9, CNKSR1, UFM1, UFC1, PARS2, CNPY3, GOLGA2, GEMIN4, SLC25A42
